Paper: PMC5363043
Source: Rummagene, which extracts columns of genes from supplementary tables. Genes are given as human symbols even where the study used another organism, and not in the table's order.

Column: 13073_2017_417_MOESM28_ESM.txt--Source
Caption: lung network node attributes and edge list are supplied as Additional files 27 and **28**  Edge list for differential lung network (Fig. 4). (TXT 7 kb)
Genes (109): ANXA2 ANXA5 ARF4 ARHGDIB ATP5F1C BCL6 BTG1 BUB3 C1S CALD1 CD44 CD63 CDC7 CEBPD COL4A2 CTSB CTSH CTSL DLD DNAJB9 DNAJC9 DUSP1 DUT EFEMP2 EGR1 EIF4A3 EMP3 FERMT2 FLNA FNDC3B FTL FYN GADD45B GLB1 GRN HLA-A HLA-B HLA-E HLA-F HLA-G HOMER3 HPRT1 IFI16 IFI35 IFI44 IFIT1 IFIT3 IFITM2 IFNGR1 IRF9 KCTD12 LAMC1 LAPTM5 LGALS1 LITAF LSM5 LYN MACF1 MCM3 MPC2 MSH6 MSN NFKBIE NPC2 PALLD PEA15 PLAU PLAUR PLSCR1 PPP1R12A PSMA4 PSMB4 PSMB9 PSME1 PXDN RAB27A RAB31 RAC2 RAD51C RBPMS RRAS SASH1 SAT1 SCARB2 SOD2 SP110 SPARC STAT1 STK10 SYNCRIP TACC1 TAP1 TFPI TGFBI THBS1 TIMP1 TIMP2 TM4SF1 TNFAIP3 TNFAIP8 TNFRSF10B TNFSF10 TPM1 TSPO UBE2L6 UBR7 VCAN VIM WARS1

Column: 13073_2017_417_MOESM28_ESM.txt--Target
Caption: lung network node attributes and edge list are supplied as Additional files 27 and **28**  Edge list for differential lung network (Fig. 4). (TXT 7 kb)
Genes (188): ADAR AKAP12 ANXA2 ANXA5 ARF4 ARHGAP29 ARHGAP9 ARHGDIB ATP5F1C B2M BCL3 BCL6 BIRC3 BST2 BTG1 BTN3A1 BUB3 CALD1 CCNH CCPG1 CD44 CD46 CD63 CDC7 CDH11 CDKN1C CEBPD CKLF CLPX CMTM6 COL6A2 CTSB CTSC CTSH CTSL DAB2 DAZAP2 DBN1 DCTPP1 DDX60 DLD DNAJB6 DNAJB9 DNAJC9 DUT EFEMP2 EGR1 EIF4A3 EMP3 FAS FLNA FN1 FNDC3B FTL FYN GADD45B GBP2 GLB1 GPX1 GRK5 GRN HEXB HLA-A HLA-B HLA-C HLA-E HLA-F HLA-G HNRNPF HOMER3 HOXB6 HPRT1 IER2 IFI16 IFI35 IFIH1 IFIT1 IFIT2 IFITM1 IFITM2 IFITM3 IGFBP7 IL1R1 IRF1 IRF9 ITGB3BP ITM2B KLF9 LAP3 LGALS1 LHFPL6 LITAF LSM5 LY6E MACF1 MCM3 MGST3 MLH1 MPC2 MRPL9 MSH6 MTHFD2 MVP NAA15 NCAPG2 NEU1 NFKBIE NOTCH2 NTAQ1 OAS1 OAS2 ORC6 PALLD PARP12 PDGFC PDLIM7 PEA15 PLAU PLSCR1 PLXND1 PMP22 PPP1R12A PRCP PRKCQ PRSS23 PSMA4 PSMB10 PSMB4 PSMB8 PSME1 PSME2 PTDSS1 PTP4A1 PTPRM PXDN QSOX1 RAB31 RAC1 RAC2 RAD51C REL RELB RIGI RRAS RTP4 S100A4 SASH1 SCARB2 SCPEP1 SF3A3 SGK1 SHC1 SLC16A3 SLC25A32 SOD2 SP110 SPARC SPDL1 SPRY2 SRSF10 STK10 SYNCRIP TACC1 TAGLN TAP1 TAPBP TFPI TGFBI THBS1 TIMP2 TMA16 TNFAIP8 TNFRSF10A TNFSF10 TPM4 TRIB2 TRIM14 TRIM22 TSPO TXNIP UBE2L6 UBR7 UQCRFS1 VIM WARS1 WDR43 YME1L1 ZCCHC24

Column: 13073_2017_417_MOESM27_ESM.txt--Id; 13073_2017_417_MOESM25_ESM.txt--Id
Caption: The differential lung network node attributes and edge list are supplied as Additional files **27**  Node attribute file for differential lung network (Fig. 4). (TXT 4 kb)
Genes (368): ACKR3 ACSL1 ADAR ADM AKAP12 ANXA2 ANXA4 ANXA5 AQP1 ARF4 ARHGAP29 ARHGAP9 ARHGDIB ATP5F1C AXL B2M BASP1 BATF2 BCL3 BCL6 BIRC3 BLOC1S6 BST2 BTG1 BTN3A1 BTN3A2 BTN3A3 BUB3 C1R C1S CALD1 CAMKK2 CAPG CASP1 CASP4 CAV1 CAVIN1 CCDC85B CCN1 CCN2 CCNH CCPG1 CD44 CD46 CD63 CDC25B CDC42EP3 CDC7 CDH11 CDKN1C CEBPD CEP126 CFLAR CKLF CLPX CMTM6 COL18A1 COL3A1 COL4A2 COL4A5 COL4A6 COL5A1 COL5A2 COL6A1 COL6A2 COL6A3 CPQ CPVL CTSB CTSC CTSH CTSL CTSS CXCL1 CXCL2 CYLD CYP1B1 DAB2 DAZAP2 DBN1 DCTPP1 DDX60 DLD DNAJB6 DNAJB9 DNAJC9 DTX3L DUSP1 DUSP6 DUT EFEMP2 EGR1 EHD2 EIF2AK2 EIF4A3 EMP1 EMP3 ETS2 FAM107A FAS FBLN1 FBLN5 FBN1 FCGRT FERMT2 FILIP1L FLNA FN1 FNBP1 FNDC3B FOS FOXF2 FTH1 FTL FYB1 FYN GABARAPL1 GADD45B GBP1 GBP2 GCH1 GEM GLB1 GLS GPC4 GPNMB GPX1 GRK5 GRN HCK HEG1 HEXB HLA-A HLA-B HLA-C HLA-DMA HLA-E HLA-F HLA-G HNRNPF HOMER3 HOXB6 HPRT1 HSPA6 HTRA1 ICAM1 ID1 ID2 IER2 IFI16 IFI27 IFI30 IFI35 IFI44 IFI44L IFI6 IFIH1 IFIT1 IFIT2 IFIT3 IFIT5 IFITM1 IFITM2 IFITM3 IFNGR1 IGFBP7 IL1R1 IL6ST IRF1 IRF9 ISG15 ISG20 ITGB3BP ITGB5 ITM2B KCTD12 KDELR3 KLF9 KYNU LAMA4 LAMB1 LAMC1 LAP3 LAPTM5 LCP2 LGALS1 LGALS3BP LHFPL2 LHFPL6 LITAF LMO2 LSM5 LSM7 LTBP2 LY6E LYN MACF1 MAPRE2 MCM3 MGST3 MICAL2 MLH1 MMP2 MPC2 MRPL9 MSH6 MSN MTHFD2 MVP MX1 MX2 MYOF NAA15 NCAPG2 NCF1 NCF2 NCF4 NEDD9 NEU1 NFKBIE NID1 NID2 NNMT NOTCH2 NPC2 NR4A2 NT5E NTAQ1 OAS1 OAS2 OAS3 OASL ORC6 PAG1 PALLD PARP12 PARP9 PDCD5 PDGFC PDGFRB PDLIM7 PEA15 PLAAT4 PLAT PLAU PLAUR PLP2 PLPP1 PLSCR1 PLXND1 PMP22 PON2 PPP1R12A PRCP PRKCQ PRSS23 PSMA4 PSMB10 PSMB4 PSMB8 PSMB9 PSME1 PSME2 PTDSS1 PTP4A1 PTPRM PXDN QSOX1 RAB27A RAB29 RAB31 RAB32 RAC1 RAC2 RAD51C RBPMS REL RELB RHOQ RIGI RNF19B RPS27L RRAS RTP4 S100A4 S100A6 SASH1 SAT1 SAT2 SCARB2 SCPEP1 SDC2 SDCBP SEMA3C SERPINE1 SERPINE2 SF3A3 SFRP1 SGCE SGK1 SH2B3 SH2D1A SHC1 SLAMF1 SLC16A3 SLC25A32 SMTN SOD2 SP100 SP110 SPARC SPDL1 SPRY2 SRGN SRPX SRSF10 STAT1 STAT2 STAU1 STK10 STOM SYNCRIP TACC1 TAGLN TAP1 TAPBP TFPI TFRC TGFBI THBS1 TIMP1 TIMP2 TIMP3 TM4SF1 TMA16 TNC TNFAIP2 TNFAIP3 TNFAIP8 TNFRSF10A TNFRSF10B TNFRSF1B TNFSF10 TPM1 TPM2 TPM4 TPP1 TRIB1 TRIB2 TRIM14 TRIM21 TRIM22 TRIOBP TSPO TUBB6 TXNIP UBE2L6 UBR7 UQCRFS1 USP18 VCAN VIM WARS1 WDR43 WIPF1 WWTR1 YME1L1 ZCCHC24

Column: 13073_2017_417_MOESM26_ESM.txt--Source
Caption: network node attribute file and edge lists are supplied as Additional files 25 and **26**  Edge list for lung network (Fig. 3). (TXT 27 kb)
Genes (278): ACKR3 ACSL1 ADAR ADM AKAP12 ANXA2 ANXA4 ANXA5 AQP1 ARF4 ARHGAP29 ARHGDIB ATP5F1C AXL BATF2 BCL3 BCL6 BIRC3 BTG1 BTN3A1 BTN3A2 BTN3A3 BUB3 C1S CALD1 CAPG CASP1 CASP4 CAV1 CAVIN1 CCDC85B CCN1 CCN2 CCNH CCPG1 CD44 CD46 CDC42EP3 CDC7 CDH11 CDKN1C CEBPD CEP126 CFLAR CLPX CMTM6 COL18A1 COL4A2 COL4A5 COL5A1 COL5A2 COL6A2 COL6A3 CPQ CTSB CTSC CTSL CXCL1 CXCL2 CYLD CYP1B1 DAB2 DBN1 DCTPP1 DLD DNAJB6 DNAJB9 DNAJC9 DTX3L DUSP1 DUSP6 DUT EGR1 EIF4A3 EMP1 EMP3 ETS2 FAM107A FAS FBLN1 FBLN5 FBN1 FCGRT FERMT2 FLNA FN1 FNDC3B FOXF2 FTH1 FTL FYB1 FYN GABARAPL1 GADD45B GBP1 GBP2 GLB1 GLS GPC4 GPNMB GPX1 GRK5 GRN HCK HEG1 HEXB HLA-A HLA-B HLA-C HLA-DMA HLA-E HLA-F HLA-G HNRNPF HOMER3 HPRT1 HSPA6 HTRA1 ID2 IER2 IFI16 IFI35 IFI44 IFI44L IFIH1 IFIT1 IFIT2 IFIT3 IFIT5 IFITM1 IFITM2 IFITM3 IFNGR1 IGFBP7 IL6ST IRF1 IRF9 ISG15 ISG20 ITGB3BP ITGB5 ITM2B KCTD12 KDELR3 KYNU LAMB1 LAMC1 LAP3 LGALS1 LGALS3BP LHFPL2 LHFPL6 LITAF LMO2 LSM5 LSM7 LTBP2 LY6E LYN MACF1 MAPRE2 MCM3 MGST3 MLH1 MSN MTHFD2 MVP MX1 MX2 NCF1 NCF2 NEU1 NFKBIE NID1 NID2 NPC2 NT5E NTAQ1 OAS1 OAS2 OASL PALLD PARP12 PDCD5 PDGFC PDLIM7 PEA15 PLAAT4 PLAT PLAU PLAUR PLP2 PLSCR1 PMP22 PON2 PPP1R12A PRCP PRKCQ PRSS23 PSMA4 PSMB10 PSMB4 PSMB8 PSMB9 PSME1 PSME2 PTPRM QSOX1 RAB27A RAB29 RAB31 RAB32 RAC1 RAC2 RAD51C RBPMS REL RNF19B RPS27L RRAS S100A4 S100A6 SASH1 SAT1 SCARB2 SDC2 SDCBP SEMA3C SERPINE1 SERPINE2 SGK1 SH2D1A SHC1 SLC16A3 SP100 SP110 SPARC SRGN SRPX SRSF10 STAT1 STAT2 STAU1 SYNCRIP TACC1 TAGLN TAP1 TFPI TGFBI TIMP1 TIMP2 TIMP3 TMA16 TNFAIP2 TNFAIP3 TNFAIP8 TNFRSF10A TNFRSF10B TNFRSF1B TNFSF10 TPM1 TPM4 TPP1 TRIB1 TRIM21 TRIM22 TRIOBP TSPO TUBB6 TXNIP UBE2L6 UBR7 UQCRFS1 USP18 VCAN WARS1 WIPF1 WWTR1

Column: 13073_2017_417_MOESM26_ESM.txt--Target
Caption: network node attribute file and edge lists are supplied as Additional files 25 and **26**  Edge list for lung network (Fig. 3). (TXT 27 kb)
Genes (270): ACSL1 ADAR ADM ANXA2 ANXA4 ANXA5 ARF4 ARHGAP9 ATP5F1C AXL B2M BASP1 BCL6 BIRC3 BLOC1S6 BST2 BTG1 BTN3A2 BTN3A3 BUB3 C1R C1S CALD1 CAMKK2 CASP1 CAV1 CCN1 CCN2 CD44 CD63 CDC25B CDH11 CEBPD CEP126 CKLF COL3A1 COL4A2 COL4A5 COL4A6 COL5A1 COL6A1 CPQ CPVL CTSB CTSC CTSH CTSL CTSS CXCL2 CYLD CYP1B1 DAB2 DAZAP2 DDX60 DLD DNAJB9 DNAJC9 DUSP1 DUSP6 EFEMP2 EGR1 EHD2 EIF2AK2 EIF4A3 EMP1 EMP3 ETS2 FAS FBN1 FERMT2 FILIP1L FN1 FNBP1 FNDC3B FOS FTH1 FTL FYN GADD45B GBP1 GBP2 GCH1 GEM GLB1 GRN HEG1 HLA-A HLA-B HLA-C HLA-DMA HLA-E HLA-F HLA-G HOXB6 HPRT1 HTRA1 ICAM1 ID1 IFI16 IFI27 IFI30 IFI35 IFI44 IFI44L IFI6 IFIH1 IFIT1 IFIT2 IFIT3 IFITM1 IFITM2 IFITM3 IFNGR1 IGFBP7 IL1R1 IL6ST IRF1 IRF9 ISG15 ISG20 ITGB3BP KCTD12 KLF9 LAMA4 LAMB1 LAMC1 LAP3 LAPTM5 LCP2 LHFPL6 LITAF LMO2 LSM5 LSM7 LTBP2 LY6E LYN MACF1 MCM3 MICAL2 MLH1 MMP2 MPC2 MRPL9 MSH6 MSN MTHFD2 MVP MX1 MX2 MYOF NAA15 NCAPG2 NCF2 NCF4 NEDD9 NFKBIE NID1 NNMT NOTCH2 NPC2 NR4A2 NTAQ1 OAS1 OAS2 OAS3 ORC6 PAG1 PALLD PARP12 PARP9 PDGFRB PDLIM7 PEA15 PLAAT4 PLAU PLAUR PLP2 PLPP1 PLSCR1 PLXND1 PMP22 PPP1R12A PRSS23 PSMA4 PSMB10 PSMB8 PSMB9 PSME1 PSME2 PTDSS1 PTP4A1 PXDN RAB27A RAC1 RAC2 RAD51C RELB RHOQ RIGI RNF19B RRAS RTP4 S100A4 SASH1 SAT1 SAT2 SCARB2 SCPEP1 SDC2 SDCBP SF3A3 SFRP1 SGCE SGK1 SH2B3 SLAMF1 SLC16A3 SLC25A32 SMTN SOD2 SP100 SP110 SPARC SPDL1 SPRY2 SRGN SRPX SRSF10 STAT2 STK10 STOM SYNCRIP TAGLN TAP1 TAPBP TFPI TFRC TGFBI THBS1 TIMP1 TIMP2 TIMP3 TM4SF1 TNC TNFAIP8 TNFRSF10A TNFRSF10B TNFRSF1B TNFSF10 TPM1 TPM2 TPM4 TPP1 TRIB1 TRIB2 TRIM14 TRIM21 TRIM22 TSPO TXNIP UBE2L6 UBR7 VCAN VIM WARS1 WDR43 WWTR1 YME1L1 ZCCHC24
